Paper: PMC9618568 (part 22 of 47)
Source: Rummagene, which extracts columns of genes from supplementary tables. Genes are given as human symbols even where the study used another organism, and not in the table's order.

Column: 41467_2022_34255_MOESM8_ESM.xlsx-PT2-gene
Caption: Supplementary Data 5
Genes (1320): STEAP2, ALKBH7, INPP5A, SLC9A3, TRIM47, PDZK1IP1, SHMT1, CZIB, SCYL3, ZNF768, MSI2, HDAC7, ATP2B4, MAFF, PHAF1, ZNF749, TSPAN9, NOTCH1, TP53I3, NR2F2, SPAG16, LPP, EHMT1, DENND1C, ABRACL, DDB1, LARGE1, SYPL1, LIPA, CFAP221, PDLIM7, PTPRJ, MAN1B1, PARD3, SHROOM3, CRYZL1, NR1H2, CCNE1, CDK6, TNS2, COBL, RNF152, GGT1, TRIM29, GPAT3, PXN, C12orf57, FAM174B, TBC1D10A, L3MBTL2, ITGB8, USP31, BCAR1, CLASP1, SLC67A1, MIOX, FGFR3, AASS, RGS3, CNKSR3, ARHGEF10, COQ10B, TNFRSF12A, GLYCTK, TFCP2, BNIP3L, KYAT1, GZF1, PTPRF, TOM1L1, TM7SF2, CASP3, CBX4, THBS1, CLIC1, MRPS18B, MGLL, BICDL1, ZXDC, GALNT14, H2AX, SOX13, RAB11FIP3, WIPF1, MOGAT1, PEPD, OSGIN1, GPER1, ANKRD12, LBR, CERS4, RNF138, PTMA, MOCS1, TPR, SLC12A7, NXNL2, INTS9, TXN2, NFIC, PLA2G15, NCOR2, PDZK1, FBP2, PIK3CD, FADS3, RCOR1, PLLP, ALDH3A1, SLC44A4, PDLIM4, DUSP1, ID4, NIPSNAP2, MRPL43, NR6A1, GGACT, SCO2, ANO10, HLF, SPIDR, DYRK2, TENT4A, PACSIN2, FOXN2, TFAM, GALNT18, MICOS13, PIM1, ZKSCAN2, ACLY, PABPC1, RNF139, CTDSPL, PCK1, TMEM135, IER2, MNT, MAL, GTF2IRD1, ARL6IP5, SALL1, SATB2, CAMSAP3, CDK18, ANKRD33B, MROH6, ANGPTL4, VCAN, HMGCR, DBP, EIF4G1, ANKMY1, TNS3, SCYL1, WIPF2, DHRSX, LRRN4, PTGES2, PPP1R9B, TMEM87B, PRSS23, MSRB1, FLYWCH2, TGIF1, MEF2D, MYOF, KBTBD11, ZNF706, BRF1, SLC17A5, S100A6, DIP2C, KCNK5, SOX4, LMTK3, PMVK, CDS2, FAM90A26, NBEAL1, SLC50A1, SUFU, EEF2KMT, PLIN2, PRKCE, CHTOP, STK32B, GPT, GADD45G, DMTF1, SUCLG1, NAP1L1, SLC22A12, MEGF9, MAFK, SHC1, CRYL1, EGR2, MAP3K11, N4BP2L1, RCAN1, GALNT2, SSC4D, SQOR, MICAL3, GNAZ, MBNL1, POLDIP2, ZBTB35, TINAGL1, EPB41L5, EMX1, VPS37B, TRIOBP, SLC1A1, CES3, FAM117A, SLC4A4, SKA1, MAPKAPK2, CABLES1, RREB1, SLC7A9, ALPK3, ARPC1B, MTFR2, PROSER3, SDCCAG8, MOG, IBA57, DDB2, PLEKHA7, RUNX1, FAAP20, ARMC1, CHD3, RAP1GDS1, CPLX1, PRR36, USH1C, UBQLN4, TSPAN18, MARK4, GADD45A, SSPN, HPCAL1, TSKU, EEIG1, EPC1, ETS1, MACROD1, FDXR, MXD1, UPP2, TRIM9, ERBB3, TRPS1, TRIM59, RGL1, TMEM95, PER1, AQP7, CDR2, SPX, KLHDC2, PM20D2, PAQR7, PXDC1, PPARD, SPSB2, LIMK2, NRARP, RMDN2, GLI4, EEPD1, DIAPH1, UBE2I, FHIT, TBCC, FAM120AOS, RORC, QTGAL, CD81, MICA, ZNF608, STK11IP, B4GALT1, ECT2, ALPL, NIBAN2, RARA, SLC7A7, STAT3, RFX3, CALML6, WDR91, PDK4, ALDOA, MARVELD3, RTN4, C5orf22, COLEC11, WDFY3, TMEM250, RAB1B, PLA2G6, CTSL, ZCCHC14, NCS1, ADAMTSL4, VWA1, H3-3B, CLN6, LRP2, MPRIP, NUMA1, DCAKD, ETNK2, NAT9, ARHGAP29, DNAJC11, GSN, ZFYVE21, NUP42, RASSF1, TRIM38, CWH43, POLR2C, SERBP1, SCRN2, LRMDA, TRAPPC2, SNX25, FAM193A, RNPEPL1, RPRD1B, GTPBP1, CACNA1G, FAM8A1, LIPC, CDK9, C6orf62, PTH1R, IQCE, CPM, LMNA, H3-3A, FOXO3, YWHAH, CDHR3, ANKRD10, RDH14, SPTAN1, PHYH, AMDHD2, PIK3R2, RSPH1, PRPF40B, ZC3H4, TOM1, HDAC11, SYNE2, CEP250, HOXB2, CRIP2, DNAJC18, CRYAB, HES7, KHK, CNDP2, RGP1, SMPDL3A, NFIB, MAN2A2, ZNF592, MOV10, KIAA1671, LEP, HNRNPF, KRT8, GRID1, PRKAG2, BBS9, STAT2, TMEM242, NR2C2, IFT20, ALS2CL, LSM4, SIGIRR, TREX1, ANKRD13B, SLC26A6, ARHGAP27, AHDC1, TPRKB, KCTD1, RILP, BMF, AKT2, ST3GAL1, TENM2, NLK, PC, HELZ, EPHB3, SLC6A13, GIT2, TYMS, MCL1, ZNF778, DAB2IP, CFAP74, C19orf67, PPARA, LRRC75B, ACVR1, GUCD1, C5AR1, RAB20, GDF7, BCAR3, HSPB8, PDXK, TRAF3IP2, TMCC2, RASSF4, POU5F1, L3MBTL4, TMEM63A, BIN1, HOOK3, HMGB1, DDIT4, RNH1, MYCN, SELENBP1, ST6GALNAC4, SMIM24, FIBP, CROCC, SEPSECS, ZNF697, SPRY1, SCAMP2, KLHL21, IER3, SPRING1, PAICS, CDK17, ARHGAP24, TPGS1, SERINC2, IRX5, FGD2, CYP17A1, GMDS, SORBS3, KMT5B, IQGAP2, UBE2R2, BAHCC1, SSTR1, OTULINL, SYN3, NDFIP2, SLC16A9, PRDM16, HSDL2, CALR, PSME3IP1, CD99, CLN8, VDR, RAB11FIP5, BCL7A, TIGD3, CIDEB, HSD17B12, PDP1, MGRN1, PLK3, CYP8B1, SLC25A42, POLR1G, TJP2, ZNF687, ADRA1B, ZBTB7A, POR, HNRNPK, NDST1, EGLN2, SREBF1, TTC7B, HIBCH, EDN1, SPHK2, ATXN7L1, MAST4, SHH, TMSB10, AGRN, CCDC106, SLC19A1, PARD6B, IVNS1ABP, UVRAG, PDZD8, CD248, VIM, SFN, LHX1, BCAP31, NR4A3, STON2, NQO2, CCHCR1, PAPSS1, ZFPM1, EBAG9, MYO9A, CDHR2, ACSF2, SUSD3, EOLA2, NAA38, PNRC1, SOX9, CTSH, EIF4ENIF1, NF1, BCL7B, PPP1R14C, FUT6, AOX1, IL17RB, VSNL1, PACSIN3, TMEM219, GTF2A1, SAMD5, ZNF516, DOCK6, KLF13, MAP3K9, EPC2, USP2, NCEH1, EGFR, RHPN2, CFL1, PTPA, PFKP, HS3ST3B1, ZNF837, CEP63, SLC26A9, ENTPD2, C1GALT1, TSTD3P, ACTN4, SNX5, KCNJ16, GLIS1, IMPA2, LPAR5, SEMA3D, PBX1, EPG5, MYO1C, SLC49A3, LAD1, NFIL3, TOLLIP, REC8, GALM, MAFB, BHLHE40, PHF19, RAC3, RAB8A, HSD3B7, MME, SLC6A19, TRPA1, ACSS1, SLC2A9, ADSS2, NR4A1, NOTCH4, RECQL5, TBL2, RIPK4, SIM1, HPN, PNKD, PCK2, RSAD1, CABP2, FRAS1, CHST11, SYPL2, GATAD2B, ARHGEF7, FOXN3, DAZAP1, PROS1, TTLL6, SLC28A1, PTP4A2, ESYT3, PBXIP1, HACD2, BAG1, RECQL4, PKNOX1, PAX8, C2orf42, AHCY, MAP4, FDPS, SEC14L5, ABR, DRC4, FAM149A, DOP1B, SHANK3, AUTS2, EPHA7, HES4, AGAP3, SLC39A4, HOXB3, DLGAP1, RIPOR3, ITPK1, TCF7L1, PHTF2, DUS3L, SLC27A2, NRP1, GNAI2, SEC31A, MPPED2, SIRT4, NFKBIA, AGAP1, ARRDC1, SEMA5A, GCH1, CNTN4, NCR3LG1, DMTN, PHOX2A, GNL1, MYRIP, INO80, C19orf12, IRF2BP1, HSPA12A, PPM1J, FOXJ1, CLPTM1L, CAPN15, GLYATL1, GGNBP2, TAF8, SCMH1, TRPC7, ZNF143, NECTIN3, NRG1, SLC26A1, ETV6, SNAP23, PPM1K, MYOM3, CCDC12, TMEM37, ASS1, TTC39A, ATG3, TBCB, TULP1, CAMTA1, CTBP1, UGT2B7, INAFM1, PEX13, NTAQ1, SERPINA3, MRPS23, TTYH3, TM7SF3, RGL2, GRB7, CDC42EP1, TLN2, ALDH4A1, PRXL2A, ELMO3, SIN3A, SRPK1, KHDRBS2, LAMC1, LRP5, SLC47A1, TPM1, ACTG1, SMAD3, BICC1, TAGLN2, LRRC20, UCHL5, CEP89, MON1A, ELL, MMADHC, TNFRSF11B, RASSF10, TRABD2B, TGOLN2, PRSS8, SWSAP1, SMAD6, MXD4, FLVCR2, CELSR1, PLAAT3, MAB21L3, ZNRF2, ZNF563, DENND3, SH2D3A, ST6GALNAC2, PTTG1IP, FH, SLC22A5, MAMSTR, EMB, ANKRD18A, ZFP36, GLI3, TNIP2, PPIL2, C9orf50, MICALL2, RGS12, COPZ2, CACYBP, ERGIC1, PPIA, SYS1, BACE2, ERRFI1, PTPN3, CASP6, FOXP2, CASP2, SOCS3, ALDH3A2, SDR39U1, YPEL5, NANOS3, CTSB, H2AZ2, DMGDH, SLC16A3, BTBD16, SPNS3, THY1, EFNA5, ACBD4, TRIB2, SLC37A4, RAB17, NOX4, SLC47A2, MAOA, ZMYND8, WDR74, PPFIA1, ACOT11, PPP2CB, DRAP1, TOMM70, LURAP1L, SLC22A11, ABAT, CMBL, SH3D19, SAP30BP, TNFRSF19, PKHD1, ANPEP, SAXO4, SLC66A2, UGP2, SHANK2, PALM3, PKM, TEX9, CDH2, HSPG2, CCNC, ZC3H12A, FYN, SMG1, POP5, MACROH2A1, RAI1, SRGAP1, TGFBI, GBA2, HSF1, GNAS, PLEKHO2, ZNF33B, ATOSB, TRIL, S100A2, ZNF799, ATN1, RAB32, REXO1, CACNA2D1, PLAUR, ABCA1, SCAF8, DOT1L, HIPK2, YWHAQ, AAK1, SLC16A5, GAS2L1, XYLB, ZNF207, TNS1, SLC3A1, CARS1, CLMN, MTR, STN1, TUBB3, B3GNT2, TNFRSF10B, CHAMP1, HOXB8, PHLDA2, TBX2, ABTB2, BBIP1, FBRSL1, CYB5A, NFIX, DUSP7, IHH, GET4, ERCC5, HYKK, CRAMP1, NDRG1, DHRS3, CUTA, KIFC3, FIZ1, FAM111A, NFE2L2, CDNF, HNF4A, LTBP4, TMCO4, DDHD2, SEC16A, BRD2, WNT5A, ACO2, ACTR10, ASMTL, SSBP4, ABL1, HSD11B1L, CCDC93, SSH1, DNAJC22, SMARCD3, LNPK, TENT5B, C1orf167, KIAA1549, KNL1, MCF2L, HM13, SLC16A12, BSCL2, PPP4R4, HOXA4, UPB1, EVC, EGR1, SNX22, FOXK1, TP53INP1, ARIH1, TBC1D14, PSAP, TGFBR3, ARHGAP31, PLEKHG3, ZSWIM4, SLC16A13, QKI, PLEKHA6, ALDH3B1, RABIF, EMD, SGK2, CSNK1D, NCAPD3, TOP1, TMEM259, GAMT, PHLDB1, MIDEAS, KL, ACTB, BLVRB, PISD, SH3TC1, TTC7A, URGCP-MRPS24, TLE3, KLHDC7A, ITGA3, GPRC5C, JUND, MLXIPL, AGPAT3, HEXIM2, EPB41L3, C1orf159, CDK10, STBD1, CTDSP2, DAPK3, MANEA, DAB2, ZNF521, METTL13, TCEANC, FUS, GADD45B, DMRTA1, ZFAND5, PFN1, ZNF335, PRKAB1, KRT80, CMIP, BCL3, ADCY9, MGST1, RAB43, ZC3H15, SLC5A10, SLC22A2, HEBP1, SRRM3, LUC7L2, CDKN1A, SH2D6, TRAPPC9, SIL1, ZNF322, TACC3, NR4A2, FERMT1, CTSC, CHPF, SRF, PHF14, PPARG, CLDN3, MCUR1, TCF25, CAND1, ALDH1L1, GPR137B, ZNF703, AGFG2, SDR42E2, CCR10, PLEKHG6, SARS2, INSIG1, SMARCA2, TRHDE, ZNF555, IGF1R, LZTS3, CFAP43, ID1, MINDY2, SNX19, NET1, YWHAG, FOS, LDB1, ILF3, PIBF1, GATM, BAZ2A, TRMT61B, AKR1A1, MUC1, COL27A1, ATF3, FGFR4, SLC39A8, CGNL1, SLC1A5, PLXND1, LIF, SNN, NIT1, AGBL4, GPT2, RPS6KA5, ZNF653, ZDHHC1, ZBTB2, SERPINE2, METRNL, GSE1, RNLS, ERBB2, TEAD1, TMEM51, GSDMA, ZCCHC24, HIVEP2, RNF11, LSAMP, ABCC6, TDRP, SLCO4C1, ZFP36L1, GNG7, ARSA, TMX2, ANKHD1-EIF4EBP3, GSDMD, VASP, GUK1, EML3, KLF16, DHX29, PDLIM2, KCNQ1, DBN1, BBC3, CX3CL1, PHF1, S100A16, NPR3, CCNT2, IL7, FBXO24, FGFR2, RHOBTB3, ARHGEF10L, TEX44, IQGAP1, BMP1, SLC34A1, ZNF467, LAMB1, PPP3CA, SPC24, SOD3, NASP, HSD17B11, RERG, MKLN1, PPP1CB, TFEB, CNOT8, HNRNPR, CARD10, OSR1, PGP, HAAO, AFMID, HSPE1-MOB4, TCOF1, CDK12, DACT3, PAIP2, PWWP2B, TSC22D2, TRIM46, MYADM, AKAP1, MGAT1, PLEC, NAIF1, MARK2, ZMYM5, SEPTIN9, UNC5CL, DPYSL2, LPIN2, CLK3, IL32, MRTFA, RIDA, FADD, AK4, LAPTM4B, CAMK2G, IGFBP4, GHRHR, RBM23, HSP90AB1, GNAQ, MAP3K8, CIRBP, HSPB7, ALDH7A1, DPY19L1, PPP2R5C, SAMD11, PRR15L, NUP93, KCNK17, SEL1L3, RTEL1, PIGP, ATP6V0A1, BTG2, ESRP2, ELOC, RHOQ, RELA, HS1BP3, FLOT1, FOSL2, PRRC2A, OCIAD2, COQ8A, OAT, CYFIP2, FARP1, HNF1A, MYO7A, SLC6A6, RASGEF1B, ZNF384, ZNF462, ANXA4, STX3, POLR2B, SLC45A3, GNA12, CCND2, KIF21A, SLAIN2, XPO5, CCDC9, FGF9, TGS1, ZNF672, HNRNPU, FUOM, ZNF436, ISY1, MIA3, BCAT2, SLC25A39, CBY3, EFNA1, HOXD3, RFK, CIITA, TTBK1, AHNAK, SS18L2, RAB40C, DDC, H2BC5, CXCL14, TRIM26, FNBP4, FZD5, NHERF1, ESPN, PGAM2, EHBP1L1, CASP8, CEBPB, OTUD4, IL13RA1, SEMA4B, AFF1, MTCL2, SEC14L1, RRAS, GPD1, HYAL2, WAPL, ZFP36L2, A4GALT, HBP1, PRR14, EVA1A, ESRRG, ALDOB, MECOM, IRF1, RNF186, IRF2BPL, TNNI1, RUNDC3B, KLF15, AP1M2, ZNF253, PPP3R1, ANP32A, ANKRD2, CFDP1, IFT81, PSMB10, BLCAP, MFSD11, SIPA1L3, NSD1, RAB34, INAVA, SLC35B4, FOXQ1, SHCBP1, COG8, MED15, ZYX, GPR108, AMBP, TMT1A, PCM1, IL6R, CRIM1, TPCN1, UNC45A, SLC39A14, ACAD8, FAM135B, CUX1, TMEM200A, OGDH, CD63, LAMA5, ZNFX1, KMT2A, GAB2, IQSEC3, MSH3, CDKL2, TSPAN12, PICALM, AXIN1, TPCN2, FTH1, SACK1G, PNKP, FAM53B, APOLD1, RARG, NEBL, ELOVL7, SIGMAR1, RFC1, PIEZO1, CDK19, PDIA5, TMEM120A, C19orf38, NFATC4, NEK6, KDM6B, OSBPL3, HOOK2, CUTC, RAB10, C1orf210, PRNP, PAPPA, KLF10, FAM76A, PRR5, IP6K3, PARP4, FRMD5, RETREG1, BAIAP2, MCM9, MAPK1, HIVEP3, RBX1, FNDC3B, LDLR, PTS, WWOX, SLC35F6, FLNA, PAPLN, CERS2, KIAA2013, LRRFIP1, DAAM1, PGM1

Column: 41467_2022_34255_MOESM8_ESM.xlsx-PT3-gene
Caption: Supplementary Data 5
Genes (706): KLF10, DEPTOR, HYAL2, KDM7A, CAMK2G, EPHA7, SAMD5, ADCY9, SUSD1, WWC1, AIF1L, PHF12, LAPTM4B, NET1, NIBAN2, TEX44, LSR, STK11, MTCL1, CFAP410, MAL, BAG5, FOS, RASD1, UBE2H, HSPA12A, KCP, CAPG, SLC16A9, HM13, PTH1R, NRARP, AKNA, CDKAL1, PPP2R3A, ASAP2, TGFBR3, PGA3, NNMT, KCNAB1, ABCC3, DOT1L, CARS1, KCNIP1, SRRT, PIBF1, NEURL3, DBP, NAIF1, POR, C3orf52, CSNK1D, SPNS3, GNB2, DIP2C, LOXL4, CCND2, MYOM3, RASEF, CLN8, CTBP2, LAMA1, AGAP1, BNC2, NUP93, RDH5, TOM1, CCDC12, NXNL2, ZNF250, PECR, ST14, PLLP, EWSR1, COX20, PGAP6, ATF4, NR4A3, FBXW5, SCTR, IL6R, CELSR2, SLC47A2, FABP3, CIBAR1, SCARB2, ERN1, HSF1, MICOS13, DGAT1, UBR4, PAPPA, NEK6, FMNL3, PDXK, RAB34, ANPEP, SIL1, MNMIP1, BTG2, ASMTL, CSNK1E, MAP3K8, ELF3, BICDL1, FARP1, MYRF, TMEM259, NPR3, PPP4R4, UNK, PLEKHA6, NEDD4L, TJP2, CRYAB, PGCKA1, EPAS1, SLCO4C1, CLK1, INAVA, FGD2, ADRB2, RASSF10, BMP2, KRT7, RSPH1, GPRC5C, PWWP2B, LDLR, TMEM87B, CEBPB, PRR12, ZNF697, MAP3K11, NLGN1, WHR1, WAPL, SLC47A1, MAP3K9, FOXQ1, PRRC2B, KIF21A, FHOD3, ANKS6, MSC, NR4A1, KRT8, MARK4, GLDC, PMEPA1, PDZK1IP1, TSPAN9, KRT80, NFIX, ZNF608, SHCBP1, TSPAN1, BCAR3, ZFTRAF1, ANKRD33B, RUSC2, SKI, CNKSR3, GTF2IRD1, SLC28A1, IQCE, NKAIN4, SREBF1, PLEC, COL27A1, SLC12A9, USH1C, TLE3, SPINT2, SOX4, METTL27, TRHDE, EIF5A, TCF25, CRIM1, MYADM, MACROD1, MGAT1, ELOVL7, TSC22D2, RAP1GAP2, CTSD, DGKH, LRP5, EDN2, VXN, HSD11B1L, A4GALT, PGM1, MICAL3, EMX1, MUC1, NHERF1, PHF20, STAT6, EPS8L2, MAP2K3, CIB1, C5orf15, CARHSP1, GPR137, RNH1, CFB, EMB, ADAM12, TGFB2, FOXN2, SEC14L1, PFKFB3, PTGES2, CHST11, TJP1, LMNA, VAC14, ABCA7, JUND, CDK10, EPHB3, FMN1, TTC7B, GAS2L1, TENM4, PCDHGC3, NOTCH1, SLC22A2, HKDC1, SPATA13, ZFP36L1, AQP11, SERPINA3, MAFB, CDS1, TTC39A, KLHDC7A, C5AR1, TMEM200A, SH3TC1, NFKBIA, REC8, SMAD6, GALNT14, TPCN1, HUNK, METRNL, DPH1, PLA2G6, LRRN4, PFKL, FOXJ1, IRAK2, RAB40C, AAMP, ISG20, LHX1, NIFK, ZNF512B, SLC48A1, BMP1, NFATC1, LMTK3, TRIM41, ZNF395, TMEM178B, PRR7, PDLIM4, CLDN3, PRSS8, ARHGAP28, SEMA6A, ASS1, RETREG1, HTRA2, KIF12, ANKRD2, BAIAP2, SLC4A4, CYTH1, MTCL2, SLC16A12, STOML1, CFAP74, MIOX, HSPB8, KCNK5, TSC22D3, CDK9, CALML6, FOXO6, SLC7A7, ADAMTS2, PCDH1, FIZ1, SERTAD4, SNN, PPP1CA, RAB20, ZNF467, TMEM176A, SPRY4, TBC1D16, HSPB7, RTEL1, ITPR1, IL32, PEPD, INAFM1, PRUNE2, F2RL1, CELSR1, EFNA5, ZNF414, EIF4G1, SOX9, EHMT1, HS1BP3, PHOX2A, P4HA2, HOOK1, MMP24, SLC22A11, NAA38, ACADVL, QTGAL, EXOC3L4, PADI1, PPP1R15B, DAB2IP, YWHAH, MEF2D, DAGLA, RELA, MRGPRF, C1orf159, PRICKLE2, PRXL2B, AHDC1, BZW1, DUSP7, SCYL1, SSPN, GHRHR, HEXIM2, SLC1A1, EPS15L1, EGFR, BCAR1, PNKP, SLCO3A1, CD9, ACTB, WFDC2, RARG, ST6GALNAC4, MINK1, SLC12A7, CHD4, SACK1G, MCF2L, LAMA5, GPANK1, GSTO2, OGDH, HNRNPH1, PLEKHG3, SSH1, RAB3IP, MPV17L2, ASPHD1, AK4, SUSD3, TRAF2, BAHCC1, TRIM9, GSDMD, SLC16A5, NDRG1, RILP, ACVR1, ARHGEF10, IL4I1, C1orf167, PLEKHG4, MROH6, SIPA1L3, DUSP8, ACTN1, TRAM2, ABHD12, ZDHHC1, TNFAIP2, IRS2, SNAP25, SPTBN1, SGCA, MTSS2, NR4A2, UQCRHL, MAPKBP1, ALDH1B1, CDH2, STXBP6, S100A16, FBRSL1, HOXB2, LTBP4, PACSIN3, ZBTB7A, TSPAN18, GPR37L1, SEMA4C, EVA1A, TMEM217, FAM110C, ABLIM1, BCL3, CORO1C, XKR4, AQP7, FBXO24, SLC41A2, SUFU, ALDH3B1, RIC8A, NKAIN1, DACT3, COG8, ARHGAP24, BIN1, TENM2, KCNK17, PIK3CD, FOXP2, SLC1A7, OSM, ZSWIM4, PARD3, TTYH3, LRP2, RASSF1, TNS1, SHH, TEAD4, CLDN4, ASB6, HAAO, L3MBTL4, HS3ST3B1, CDK18, AFF1, TCF7L1, KCNQ1, CYB5R3, EVC, DNAJC22, C19orf38, NFIC, TMEM72, ZEB2, HOXD3, GPR137B, DUSP22, FTH1, TLN2, EPB41L3, ITGB3, NRP1, RHOB, SEPTIN9, CHD3, ABCC4, AGAP3, PTPN3, MTX1, C1QTNF1, MICALL2, GPD1, DNAH5, SOCS3, TRIM59, NFATC3, DVL1, ZNF521, LACTB2, GADD45G, LRRFIP1, CXADR, SALL1, HDAC4, TK2, ILF3, BCL7A, NFATC4, LIF, AGPAT3, RPL10A, CMTM7, PATZ1, SLC27A2, MYO5B, HPCAL1, PKDCC, CIAO1, RREB1, CACNA1H, PFKFB4, GET4, IDH2, AHNAK2, SMYD2, CTDSP1, CARD10, PRDM16, FIBP, CLDN12, ATOSB, SSBP4, ENAH, HOXB3, FAAP20, COL23A1, TLE1, PAX8, SYCE1L, CLMN, IZUMO4, ZNF462, ADGRG1, SYPL1, SH3TC2, STAT5A, TRIM55, FGFR2, HRH1, ALPK3, GGA1, ENTPD2, SMARCD3, MAFK, KL, ATN1, PXDN, SPHK2, EDN1, DMRTA1, KIFC3, FGFR4, HGD, SPNS2, PTPA, KCNIP3, ATP6V0D1, COASY, MACC1, RECQL5, NEURL1B, ZNF141, HOOK2, WDR1, CALML3, RHPN2, SRL, FLNB, RAB39A, RAB11FIP3, PROCA1, TMEM102, IMPDH1, TTBK1, KLHL21, KRT86, MYLK, ZFP36, NEDD9, CDC42EP1, B4GALT1, PHLDB1, HES4, EHBP1L1, MAT2A, DNAAF5, MAML2, PPL, GCNT2, TMEM171, CTCF, TUFT1, B3GNT2, MEPCE, GNAS, TNFRSF19, SEMA5A, EEIG1, NADK, TRAPPC9, PLXND1, PLXNA4, C9orf50, IFFO2, CLU, DAZAP1, NOTCH4, BTBD16, SLC44A4, ADAMTS3, CD81, KLF4, MTHFD1L, MMP14, SLC6A6, GLIS1, ETS1, ITGB8, ACTG1, ACLY, PROS1, CSDC2, SH3GLB2, TNIK, TLE2, CYP8B1, CROCC, RBP5, FAM163A, RAB3A, ZFPM1, ADCY5, LEMD1, PHLDA2, VWA1, TMCO4, STX1B, PRKN, NAT9, ZNF611, ANAPC1, RARA, KLF16, MRAS, MRPS23, ADAMTSL4, SLC49A3, SPON2, TNNI1, BACH2, ARHGEF28, CMIP, EGLN2, NFIB, SMAD3, PLS1, RUSF1, SEMA3F, GPSM3, PTPRF, DNAJC4, RAB1B, NFX1, ARRDC1, CRTAC1, BCR, CX3CL1, PROSER3, PIGV, SAMD11, TMEM51, LDLRAD4, FBXL22, PTPRJ, HOXB8, FAM53B, RNPEPL1, TRIM46, CREB5, ALDH1L1, GRB7, AMDHD2, SLC25A6, MECOM, PKHD1, RPL3, HPN, PFKP, SLC2A9, CMTM3, IL17RB, FGF9, UNC5CL, SPARC, RIPK4, TRIB2, SLC34A2, POU5F1, NRG1, TPM1, CYP24A1, ABCC6, SAMD4A, SLC39A14, FOXN3, CASZ1, CWH43

Column: 41467_2022_34255_MOESM8_ESM.xlsx-PEC_PODO-gene
Caption: Supplementary Data 5
Genes (559): DCBLD2, RPS13, BTG3, ANKS3, SPAAR, TOP6BL, INTS1, DNAAF5, KDM4A, FBXL22, CEP295NL, METRNL, CIART, KCNQ1, PPM1J, DOCK5, ZFAND2B, GPR146, IFFO2, ITGB3, ABHD12, HOXA4, FBXO36, LPAR5, TARS1, IMPA2, RAB11B, CD9, IER5, MECOM, SETX, C17orf58, FOSB, ARHGAP28, TBX2, SLC25A22, TRIM46, PANK2, EFHC1, ASF1A, PBLD, DPYSL2, SPON2, HSPB7, CXXC5, LRRFIP1, DOK7, VMP1, PDGFRB, BIN1, ERGIC1, SCO2, APOLD1, SEPTIN11, MFSD8, ABCA2, THRA, SLCO4A1, ANKRD12, PDGFA, BCR, RUFY1, SORBS3, PSMA6, PRR15L, PRICKLE1, ZFX, MAFA, LIN54, SH3BP2, NKTR, VWA1, LRIF1, PDLIM2, USP35, ZSWIM4, MYO10, VAPA, MEA1, CPEB4, RAB11FIP5, RUMY2, HPN, CUEDC1, PDLIM5, BRD4, TNFRSF1A, BAIAP2, PIEZO1, FOXD1, PBX1, CBX7, DUSP14, HSPG2, COPS5, SSBP2, DPY19L3, RUBCN, SH3RF1, IL17RB, PPP1R3D, CHD7, CLSTN1, EFNB2, FOXC1, CACYBP, ARHGEF19, CSNK1E, ADD3, ARHGAP5, CDC14A, CD37, AMOTL2, MED25, RAB5IF, PTH1R, RAB1B, OSBP, PHKG2, TREX1, TNFAIP2, CLDN4, AHDC1, IRS2, NCK1, SLC25A37, MYH9, PRSS8, WDR41, PRCP, NOL6, ADGRV1, NACC2, MEIS1, LRBA, TEAD4, FLVCR1, HSPA12A, FAT1, NPR3, RHOQ, TXN2, DENND3, GOLGA5, ABLIM2, RIPK4, ADSS1, CELSR3, TRIOBP, TACC2, ZNF462, GAS1, HOXA7, RNF150, CAPN12, TIMP2, TROAP, TTLL12, HOXC6, CDC45, BICDL1, RAPGEF3, ZNF703, PCK2, SDC1, MTSS1, DNM2, SSBP3, DUSP1, NR2F2, GPD1, ERC1, IGFBP7, ZMIZ1, ATOH8, TCF7L1, FXYD6-FXYD2, FLYWCH2, SIX5, SPIDR, OVOL1, SYPL1, MAP7D1, ARID1B, NFIC, WBP1L, SLC1A5, NEK7, GMDS, ZFAND6, SOX6, BCAR1, DHTKD1, RBM48, IGF2BP2, SIX2, LTBP4, MAML1, ATF2, ANO10, HSPA13, NAV2, CYP1B1, ZSCAN31, SAMD11, PKDCC, SREBF1, FBXO21, SORT1, RAI14, TMEM63A, ARPC5, RUSC2, GULP1, FGFR4, ERF, MAP3K9, TRNAU1AP, MAML3, FBXO45, RABGEF1, SAP30, EHD2, MINK1, VAC14, PPP1R11, FAAP100, PHF19, WIPI1, RRBP1, CNNM3, DERL2, TCP11L1, PACSIN3, GSN, ENKUR, SAP30L, ATP6V0A1, SETD7, HS3ST3B1, CARS2, ADAMTS9, PCDH1, ENY2, PAQR5, BAIAP3, ARHGEF16, SYDE2, AIF1L, RBM38, BCL7B, FBXL14, FYN, NOD1, SEPTIN9, LAMA5, ID4, DUSP8, TIMP3, NUP153, SDC2, TRAF3, APBB2, CDC73, PRKAG1, MAL, IMP4, ADNP, MAPK10, DIDO1, SCNN1A, SMARCD3, CTNNAL1, MRPL55, SREK1, FCHSD2, PEG10, AOPEP, IGSF9B, AGPAT2, ANKRD13B, CSRP1, ATP13A1, HOXA1, PALM, B3GAT3, INKA2, PTGES2, ADRM1, VWA7, PSMB1, HOXD3, PPFIA1, ZSCAN32, CTSD, TMEM37, RANGAP1, ROCK2, CHLSN, CAST, FLYWCH1, TMEM201, PCNP, KCTD1, SLC6A12, MYL9, FRMD6, SEL1L, ZNF608, TNS1, ACTL6A, INF2, FBXW5, SLC75A1, METTL21A, WDR1, ACOT11, EMILIN1, CDC42EP1, LRFN4, BOK, EPAS1, ARHGAP23, SYNPO, ZNF250, VASP, UTRN, CYS1, HIPK1, CLU, EMC7, PEX5, RBM6, CORO7-PAM16, WFS1, EEA1, CRYAB, ELF2, C9orf50, XKR4, DSTN, TBPL1, SRGAP1, CITED2, IGF1R, KPNA3, ESYT1, FKBP15, PALM2AKAP2, H4C1, ISOC1, DLC1, TANC1, NFATC4, PRKAB1, TXNRD1, GPSM1, CCDC148, HOXB3, DEFB1, RD3, PDLIM4, COL4A3, GPRIN2, CDK2, CAMTA1, RAP1GDS1, MAGI2, HPCAL1, FGFR1, UPP1, TNFRSF10B, ZBTB7C, RSPH9, ALDH3B1, GTF2IRD1, ZEB2, H4C8, SQLE, POU3F3, RPLP1, RTEL1, ECPAS, NRARP, GDF15, MARCKS, PLCD1, CDK6, TBCC, TSPAN1, RAI1, MB21D2, USB1, RIOK3, MGAT5, SPARC, OGFRL1, SEMA5A, ARL3, ADAMTSL4, CLMN, MORN1, METAP2, MAP3K8, KLHDC7A, SLTM, SLC16A5, HS1BP3, EMB, GLI3, ZNF25, BAMBI, NFE2L1, RIC8B, RNF145, TTC9C, ARNT, TEF, BNIP3L, GSDMA, MEX3B, TCF3, SENP6, VIM, BRF1, SPHK2, MT1E, TEAD1, NR2F1, TSLIG3A, EFEMP2, CD2AP, KIF1B, PMVK, UBXN4, DCUN1D2, MIB1, PAFAH1B2, MROH1, BAX, ITPR1, TAF15, TMEM51, TDRKH, LBH, MTCH2, RNPEPL1, TGFBR3, KRT8, RHEB, PRDM16, ZNF736, HOXA3, DDIT4, ARHGEF40, LAMB1, PLAU, DST, PNPLA7, METAP1, CNOT8, SIL1, NDRG1, CEP350, CGNL1, SMIM1, GOLGA4, TRIM27, GOLM2, EGFLAM, KRT80, HMGN3, TINAGL1, CNP, TEAD3, EHMT1, STN1, LMBRD1, PSMG1, DNAJB12, BACE2, SPSB1, ZNF423, BMP1, POLR2L, PPP1R15B, PPP1CA, PHLDA2, AKT2, PALS1, PTGER4, LZTS2, GBA1, PRXL2B, RABL2A, TRIB1, SIRPA, KDM2A, TFCP2L1, GSE1, SMIM20, CCN2, FMNL2, ZNF521, SFMBT2, ALMS1, FLNB, RAB6A, MSMO1, CCNI, VGLL4, RGS3, KLF7, TNS3, FOXD2, RNF34, DDB2, TUBA1C, TTBK2, ST6GALNAC6, ANKRD33B, SAMD10, PIK3CD, CHD3, ARL13B, LNPEP, CCDC61, ARMC10, DKKL1, SARS2, CDR2, ZDHHC1, MRGPRF, DNM1L, RASAL3, CLASP1, HSPB8, SRSF8, CCDC85C, RBP5, SMAD6, RAB2A, PUF60, ACTN4, ZNF496, EPHA7, SPTB, ARID5B, FKBP5, C1orf167, NOTCH1, COX7A2L, RUSF1, REST, FRMD3, PTPA, KIF21A, LMAN1, JUP

Column: 41467_2022_34255_MOESM8_ESM.xlsx-TAL-gene
Caption: Supplementary Data 5
Genes (351): CPA5, CSNK1E, GSE1, FNIP2, S100A2, H4C1, GALNT9, FHIP1A, CD24, SLC6A12, STOM, PFKFB3, DOK7, CLIC4, PLEKHG6, ELF3, BICDL1, VPS52, GAB2, MINK1, SLC67A1, MCF2L, ATP1A1, WDR74, TUFT1, MAP3K8, ADGRG1, POU3F3, AGPAT2, EVA1A, LMCD1, GCGR, TSC2, SH2D3A, FAAP20, SEMA4B, SLC2A1, RAB11FIP4, KSR1, HNRNPLL, COL18A1, NR4A2, PAX8, TMEM184A, MAN1C1, RARG, ZSWIM4, GPR37L1, EIF5A, NOTCH4, SGK1, ADAMTSL4, EPS8L2, MIDEAS, B3GNT2, BCL9, PRR15, HIC1, TCF25, BCR, KRT80, LHX1, SIM1, TJP2, SPC24, PHLDB1, RD3, MARCHF10, DUSP1, ZCCHC24, C2CD4D, POLR2A, NCOR2, NHERF1, KRT17, SIM2, MECOM, STK11, SPINT1, LIF, KCTD1, CUEDC1, BCL2L1, CYS1, KIF1B, CLMN, HOXD3, PWWP2B, DAGLA, DAB2IP, SLC12A7, MAL, HS3ST1, TPCN2, PTH1R, TMEM72, LMX1B, CLDND2, PEG10, UBE2S, MT2A, COMT, MUC1, RUSC2, TOM1, RNASEK, KIF12, MBP, MYO10, SLC45A4, ZFP36, BNIP3L, RHOQ, SPAG4, MARCKS, SLC2A9, IMPA2, FAM110B, H3-3B, RIPOR3, N4BP2, ABHD11, CEBPB, P4HA2, INAVA, DUSP10, NSMF, PHLDA2, PPL, PPP1R15A, EPB41L1, RNF223, ESRP1, ITPR1, PAQR5, BTG2, SSBP4, CD248, GADD45B, CAMTA1, VWA7, FAM167A, CCND2, KCNJ1, LAMB1, SLC16A3, LSR, ARRB2, WAPL, TRAM2, FAM110C, STX10, WDR1, THBS1, LNX1, AIF1L, PROS1, EHMT1, KCNC4, NUP214, RPS6KA1, CNOT9, HES4, ARNT2, NEDD4L, PLXND1, HIVEP3, MYOF, REL, NT5DC3, LGR4, RAB11FIP1, CLDN4, DEFB1, B4GALNT4, P4HB, CHAF1B, ERGIC1, KLF16, FCHSD2, VDR, HOOK2, NFIX, RBM47, SLC9A5, MYC, NFIL3, FTH1, TGFBR1, ITGA3, TENT5B, ZNF787, FAM131C, GMDS, KCNK5, ZBTB21, NFKB2, KRT7, PLLP, TMPRSS2, MFSD12, SCNN1A, BCAR3, SHH, ZEB2, CTSD, HYAL2, LAD1, FOS, CDKN1A, CGNL1, ENTPD6, TRMT61A, HOXB3, AHNAK2, CTBP2, SKI, PRDX2, RELB, GRID2IP, SMARCD3, NR2F1, TNS1, ZNF503, OGDHL, CD9, TTYH3, TP53I3, DYM, SNX10, SLC25A42, GOLGA2, NR1D1, NRP1, SDC1, PGAP3, SOCS3, KHNYN, CASZ1, SNX9, TUBA1B, PLEKHG3, SCO2, PLB1, NR4A3, PRKACA, FXYD6-FXYD2, CRIP2, PER1, RNF24, PPP1R3B, PDZD7, BCL3, VPS37B, BAX, PARD6B, BAHCC1, SLC16A5, RARA, GRB7, MAP2K3, ARHGAP24, DUSP8, SOCS2, DDR1, MET, NBEAL1, GRHL2, DDIT4, CLDN3, ABCA7, PRSS8, PLXNB2, CGN, DEPTOR, IL6R, PXDC1, FIBP, MAP3K11, EFNA5, TNFAIP2, IFFO2, AMN, SERPINH1, PLAUR, CYFIP2, ABR, ZC3HC1, PHLDA1, CLDN14, CD74, PGAP6, PFKP, SPMIP3, ATP6V0D1, TBX2, BACE2, PROSER3, CMTM7, TET3, PNKD, RASSF10, HEATR5A, RASSF1, FAM20C, H2BC5, PRKAB1, KIAA1671, PLEKHO2, NEK6, FLNB, INSR, POLR1A, BUB1B-PAK6, TRAF3IP2, TMEM213, MED9, SEPTIN9, ADAP1, KDM6B, TSPAN1, TRIM69, WBP1L, DAB2, APRT, FGF9, TPCN1, EFEMP2, PROM2, BAG5, DNAAF5, DOT1L, PRDM16, PCDH1, PALM2AKAP2, ARHGEF40, ATP6V0A1, GDF7, PRR15L, RNF126, DMTN, DNAJB5, NR4A1, TRIM2, PLEKHA2, KCNIP1, STK24, NHSL3, MGLL, P3H4, GNG7

Column: 41467_2022_34255_MOESM8_ESM.xlsx-DCT-gene
Caption: Supplementary Data 5
Genes (592): DEPTOR, PWWP2B, SLC75A1, LZTS2, OPTC, MTURN, CXADR, ITPR1, POLDIP3, MINK1, DNAJB5, RRAS, CEP85, WDR1, ZFP36, POU3F3, PYGB, IGFBP7, AIF1L, PRKAB1, FOXQ1, SCTR, BCL9, SP1, ISOC1, SLC22A5, TXNIP, FTH1, PRDX2, BBC3, COL14A1, DLC1, TUBB3, ATP6V1B1, DDIT4, NEURL1B, LNX1, PAQR5, TSC2, SLC16A3, EGLN2, GALNT9, CA12, BCR, PDLIM4, HOXB3, NUAK2, CAMKMT, ATP6V0A1, CD24, NAP1L4, CCND2, ANKHD1-EIF4EBP3, TBC1D9, TBL2, SHCBP1, SYT8, EPB41L1, TRABD2B, ESRRG, PAX8, FGFR2, RIPOR3, NPR3, DRAP1, VIM, NAV2, MFHAS1, IER2, SYNE2, NHSL3, RGS14, AP4B1, RAB8A, TFEB, PTGER3, TREX1, LHX1, LAMB1, BIN1, PDZK1IP1, ATP1A1, SKIL, AK3, SLAIN2, RPIA, ZNF467, INF2, H3-3A, CLDN3, PLA2G4F, TRIM2, FZD4, SH2D6, ELMO3, TTYH3, TFAP2A, IL6R, MTCL1, NDRG1, LIF, ADAMTSL4, DUSP10, BDKRB2, RAB11FIP4, CLMN, AHNAK2, GCGR, ABHD17C, LTBP4, FABP3, MECOM, BCAM, ITPKB, PLEC, COL4A3, HOXC10, SH3BP4, CFAP410, HIVEP3, CTTNBP2NL, FOSL2, TRAF3IP2, DAB2, RIPK4, NR3C1, APBB2, PLK3, TMEM213, VCP, SEPTIN9, ZNF827, SLC6A12, CDS1, IFT122, MAP3K8, RIN2, JUND, TNFRSF1A, ASAP2, ZFX, MYCBPAP, CLDN4, ADAMTS9, C1QTNF6, DDX59, SHROOM3, NR0B2, COBL, SETBP1, POLR1A, BTBD19, MROH6, FKBP5, KRT19, LLGL2, PICALM, PCDH1, ZDHHC7, DUSP8, PDXK, PLAUR, SPNS2, SCO2, HOXB8, YPEL2, MSI2, FAM222A, TMEM37, SLC25A22, HSPA2, PSMG4, SCARB1, SLC44A3, UBALD2, MKNK2, RASSF10, EPHB3, POLM, GCNT2, KIAA2013, PLEKHG3, TMEM51, SEC14L5, EMX1, BCAR3, LATS2, KCTD1, EIF6, MICALL2, CABLES1, MAN1C1, GAB2, CEP290, HOXD9, ABTB3, PRKN, ASF1B, AP4M1, PLA2G12A, ARHGAP35, GALE, ARPC1B, TK2, CDC42EP1, WNK1, DNAJC11, NTAQ1, ZSWIM4, MAPK8IP3, IGFBP3, NNT, CELSR3, FAM20C, FGFR4, EHBP1L1, MT2A, RORC, H2AC6, SRRM2, LRATD2, P3H2, ST6GAL1, SHISA3, TAGLN2, MORF4L1, LPIN2, SLC12A7, CCN1, ST6GALNAC4, TSKU, LTA4H, CDK9, PFKP, VASP, DEFB1, RTEL1, IBA57, STAT6, RNASEK, TNS3, NHLRC4, IDH2, NCOR2, KDM6B, TSPAN9, UBQLN4, SMAD3, MYADM, CCDC12, SLC12A3, HOXD10, ERLN, CD74, PTPA, TPD52L2, TMCC2, MMP24, GDF15, NEBL, ACSL1, CACHD1, ABCF2, H3-3B, CYSTM1, TCF25, DUSP7, SOX6, CDH16, TMPRSS2, CCDC107, SH3BP2, BAZ2A, GALNT14, TFCP2L1, DPYSL2, SPTBN1, CCDC18, ANKRD13B, SERBP1, CNNM2, USP32, CSNK1A1, PROM2, UNC13B, HS1BP3, TNS1, TBX2, ERBB2, PDLIM7, CGNL1, RGS3, MYC, FBXO27, ATP11A, LDHA, TRIM46, IMPA2, SOX9, KCNJ1, GPRIN2, TYK2, MED9, HIVEP2, AGAP3, ACTB, HYAL2, RNASE4, ERRFI1, RBPMS, RARA, IER5L, FOXC1, TRIB2, TMEM86A, SMIM2, PDE9A, INAFM1, SLCO4A1, ITGA2, VCAN, GULP1, AMDHD2, TBC1D24, CASZ1, RREB1, PTPN3, ZEB2, ZBTB20, CMTM4, RELA, COQ8B, KCNIP3, LMO4, DNAJB2, ZNF837, FAM110B, PLB1, NOTCH4, SYT7, BCL2L1, SLC35B4, PITPNM2, ZBTB32, EFNA5, TEX44, NISCH, PAWR, PROSER3, GAS2L1, FCHSD2, RNF216, ADAP1, RIC8B, CDKN1A, KCNC3, TMX2, KMT2A, WSB1, PLEKHA7, KANK1, MKLN1, CCN2, SH2D3A, CLDND2, KLF16, KIAA1217, PFKFB3, SGK2, RBM47, CRAT, IST1, HES7, SLC49A3, TACSTD2, TMEM72, IQCJ-SCHIP1, PRDM16, MYORG, ALDH1L1, RPL3, DYM, MAL, GSN, PEX16, SLC45A4, PFKFB2, NR2F1, CARD19, NFKB2, GYPC, GAS1, HES4, GRHL2, CPA5, PDLIM2, BSND, ACSS1, A4GALT, CLIC4, OGDH, LMTK3, ZMIZ1, NSMF, ARNT2, SIM1, DENND3, KSR1, CLCNKB, PRR15L, LASP1, SNX10, BUB1B-PAK6, VMP1, RASSF1, ZC2HC1A, ARHGDIA, CPEB3, LETM2, PPARGC1A, NT5DC3, MAPK4, CYFIP2, ANXA11, RAP1GAP, P4HA2, CARHSP1, PHF21B, TRIM47, INSR, EPB41L3, TGFA, ALKBH5, EIF1AX, CNTD1, LGR4, SMC2, TMEM95, SLC7A1, ATP6V0D1, EPB41L4B, TMSB10, FOS, ESRP1, ZYX, GTF2IRD1, PARD6B, ZNF7, ARF1, NFKB1, LTBP3, CCDC148, EXOC3L1, B3GNT2, CTSB, CTBP2, HSPB7, CAPN12, MICAL3, PLXNB1, PHLDA1, CD63, ANKRD39, PXDC1, DDR1, ROGDI, DOCK6, TOM1L1, GCHFR, GPRC5C, HOXD8, CEBPB, CGN, CBX7, NEK6, MAP3K11, RASD1, PGAP6, SLC44A4, ZMYND11, SH2B3, PRR15, C2CD4D, SFXN5, MAFB, ABLIM1, SYNJ1, ZBED3, UNG, NUDT4, AGO2, SPAG4, PLXND1, USF3, ATXN7L3, CD248, FGF9, LIPA, FAM167A, ALDH3B1, RNF113B, IFFO2, MBNL2, CHRAC1, OGDHL, SSBP4, C1orf167, BRF1, SALL1, RNF10, BCL3, HOXD3, BMP4, KIAA1614, FSTL3, TMEM9, BCAP31, MRPS6, MNT, HOXA3, PAN3, FXYD6-FXYD2, HOXA1, MAP1LC3B, TPCN2, LENG8, CADM1, SUN2, CRYAB, FRMD4A, ENTPD6, PER2, CTBP1, LMX1B, FOSB, PIEZO1, BAIAP2, MAGI1, DAB2IP, CORO7-PAM16, PTH1R, FAAP20, TCF7L2, SOCS3, RUSC2, SLC6A6, FAM131C, DNASE1, PTPN12, ATP1B1, PROS1, ARHGEF40, HGD, ERGIC1, GAPDH, ZNF195, ERICH1, RAI1, SLC3A1, EVA1A, IRF1, GADD45A, MYO10, CCSER1, LSR, PKHD1, IRX5, ITPR2, SLC43A1, SPIDR, CYS1, BICDL1, TAPT1, RECQL5, OCLN, PHF19, CHCHD10, AHDC1, SNTB1, CREB3, SAMD11, S100A11, PER1, TENT5C, HOOK2, RPLP2, NEDD4L, HDGF, SDC1, PDK4, SPATA13, SNAPC1
